Gene lists read by software from the paper's tables and supplementary files (Rummagene). Names were converted to human gene symbols, whatever the organism studied; row order is not kept.

Genes (7): SMS, MED12, GDI1, DMD, SLC16A2, SLC9A6, FLNA
Column: 11568_2010_Article_9137.nxml--Gene
Caption: nucleotide variants (SNVs) and indels of 1–3 bp at positions with sufficient sequence coverage (≥**2**)  List of the seven potentially deleterious mutationsSLC9A6DMDSLC16A2MED12SMSGDI1FLNA

Paper: PMC2882650
